Paper: PMC8291445
Source: Rummagene, which extracts columns of genes from supplementary tables. Genes are given as human symbols even where the study used another organism, and not in the table's order.

Column: nwz006_supplemental_file.docx-5-ABCG2
Caption: response (NR) in 7 and partial response (PR) in five patients (Table 1 and **Supplementary Fig. S1**)  Click here for additional data file
Genes (39): ATP2B3, ATG16L1, CCDC186, CHD4, CBFB, ASXL1, C5, CLEC18B, CELSR3, APOB, ABTB1, ALPK3, BCORL1, AKAP13, CECR2, CBL, CADM2, ASXL2, LIAT1, CACNA2D3, CACNA1G, ADAM11, DEUP1, ADCY5, R3HCC1L, BCOR, CEBPA, CACNA1E, CADPS, CACNA1B, ATP10B, ARAP2, CMYA5, CD74, ANK2, BMPER, CALR, BSN, BOD1L1

Column: nwz006_supplemental_file.docx-5-CNTN5
Caption: response (NR) in 7 and partial response (PR) in five patients (Table 1 and **Supplementary Fig. S1**)  Click here for additional data file
Genes (38): EZH2, DCHS2, ETV6, CNTNAP4, SAXO2, DNMT3A, DDX11, E2F8, CRISPLD1, EPPK1, DCLK1, DYSF, DNMT3B, CROCC, CSMD3, DDR2, COL5A3, DNAH5, DNAI1, EDIL3, DYNC2H1, DIS3, EED, DOCK2, STRIP2, DLC1, DDX41, DRD2, COL12A1, CUEDC1, DST, DNAH9, CSMD1, EGFR, EPHA10, DSCAM, DHX30, CUL1

Column: nwz006_supplemental_file.docx-5-FAM47A
Caption: response (NR) in 7 and partial response (PR) in five patients (Table 1 and **Supplementary Fig. S1**)  Click here for additional data file
Genes (36): IDH1, GRIK2, GATA2, GALNT18, GPR183, TMEM255B, GRIK4, HNRNPK, ILDR1, FLG, GBP4, FOXP1, TLCD3B, IDH2, FLT3, HECW1, HIVEP1, ADGRG4, FLRT2, HMCN1, FKBP8, GRM8, BRINP3, FRYL, GAS6, IKZF4, GIGYF2, GRID1, GRM3, GJB3, FCGBP, FLT1, GSTK1, FREM2, RIPOR1, HYDIN

Column: nwz006_supplemental_file.docx-5-ITPR3
Caption: response (NR) in 7 and partial response (PR) in five patients (Table 1 and **Supplementary Fig. S1**)  Click here for additional data file
Genes (34): JAK3, LRP1B, LRBA, KCNU1, KRAS, MAP1B, BICRAL, KDR, MEGF8, KCNT1, KMT2C, IQCN, LRIT1, MPL, LNX1, MEFV, KRT19, KCNH2, JAK1, LRRC4, MAP2, MED12, KCNQ2, KDM3B, KDM6A, KCNA4, KIT, KANSL1, JAK2, KIF2B, KSR2, MAGI2, KRT79, KCNK13

Column: nwz006_supplemental_file.docx-5-MTA2
Caption: response (NR) in 7 and partial response (PR) in five patients (Table 1 and **Supplementary Fig. S1**)  Click here for additional data file
Genes (38): NRXN3, P2RY2, NMUR2, PKD1L2, MTUS2, PCDHB1, PKHD1, NLRC4, PDCD2L, PHIP, PKHD1L1, PLEKHH1, PRAMEF2, MYOM3, NR2E1, PCDHA6, NTRK3, PPP1R3A, MUC5B, MTMR8, MYOC, PLCE1, NPM1, MYH4, PCDHA13, PHACTR1, PKD2L1, MYO5B, MUC16, MYC, OR8B12, NALCN, OR13H1, NAV1, OR11H12, NF1, NRAS, PHF6

Column: nwz006_supplemental_file.docx-5-PRPF4B
Caption: response (NR) in 7 and partial response (PR) in five patients (Table 1 and **Supplementary Fig. S1**)  Click here for additional data file
Genes (37): PTPRN, SHROOM2, PRPF8, SETBP1, SMG1, STC2, SLC12A3, STAG2, RUNX1T1, SEMA4A, SPEG, SHC1, SCAF8, SPEN, PTPN11, SI, SRSF2, SEMA3A, SF3B1, PSME4, RYR1, RBBP4, RYR3, PTPRT, RUNX1, SCN1A, STRN, RAD21, RIMS1, RFC3, RNF213, PTCH1, SCML2, SMC3, SMC1A, SCARB1, SLC39A5

Column: nwz006_supplemental_file.docx-5-SUZ12
Caption: response (NR) in 7 and partial response (PR) in five patients (Table 1 and **Supplementary Fig. S1**)  Click here for additional data file
Genes (27): ZC3H18, THRAP3, SLC38A12, TTBK1, USP9X, WAC, TP53, TET1, TRA2B, VARS2, U2AF1, TET2, WT1, TRPM3, TNC, XIRP1, ZBTB33, UNC5B, TCEAL3, TCEAL6, TUBA3C, SYT15, TYK2, SYNGAP1, ZNF687, VCAN, TOP3B
